Source: Rummagene, which extracts columns of genes from supplementary tables. Genes are given as human symbols even where the study used another organism, and not in the table's order.

Genes (678): AADAT AAGAB AARS1 ABAT ABCC1 ABCC11 ABCC2 ABCG2 ACACA ACADM ACADSB ACE ACHE ACP3 ACSL1 ACSL4 ACTA2 ACTB ACY1 ADA ADCY2 ADH1B ADH4 ADIPOQ ADRA1A ADRA1B ADRA1D ADRA2A ADRA2B ADRA2C ADRB1 ADRB2 ADSS1 AGXT AGXT2 AHCY AHR AHSA1 AKR1B1 AKR1C1 AKR1C3 AKT1 ALAD ALAS1 ALAS2 ALB ALDH1A1 ALDH1B1 ALDH2 ALDH4A1 ALDH5A1 ALDH9A1 ALDOA ALG5 ALOX12 ALOX5 ALPI AMD1 AMT AMY1A AMY2A ANXA3 AOC3 APC APOA1 APOB APOD APRT AR ARF1 ARF4 ARG1 ASL ASRGL1 ATF2 ATP2C1 ATP5F1A ATP5F1B AZIN1 B3GAT1 B4GALT4 BAK1 BAP1 BARD1 BAX BBC3 BCHE BCL2 BCL2L1 BDNF BHMT BIRC5 BLOC1S3 BMP4 BTK C3 C5 C5AR1 C8G CA1 CA2 CA4 CACNA1H CACNA2D1 CASP1 CASP3 CASP7 CASP8 CASP9 CAT CAV1 CBR1 CBR4 CBS CCK CCL11 CCL16 CCL2 CCL3 CCNA2 CCNB1 CCND1 CCND2 CCND3 CD14 CD247 CD40 CD40LG CD5L CD80 CD86 CDC25B CDK1 CDKN1A CDKN2A CES1 CETP CFLAR CHAT CHDH CHEK1 CHEK2 CHI3L1 CHKB CHRM1 CHRM2 CHRM3 CHRM4 CHRM5 CHRNA2 CHRNA7 CHUK CITED1 CKM CLDN4 COL1A1 COL3A1 COL7A1 COX5A CPA1 CPB1 CPT1A CREB1 CRP CRYZ CSF2 CTH CTNNB1 CTRB1 CTRC CTSB CTSD CXCL10 CXCL11 CXCL2 CXCL8 CYCS CYP19A1 CYP1A1 CYP1A2 CYP1B1 CYP21A2 CYP2A6 CYP3A4 CYP3A43 DAO DCAF5 DCXR DDAH1 DEFB4A DGAT2 DHODH DHRS11 DIO1 DMPK DNPEP DPP4 DRD1 DRD2 DRD4 DRD5 DUOX2 E2F1 E2F2 ECE1 EDN1 EEF1E1 EGF EGFR EGLN1 EIF6 ELAC1 ELANE ELK1 ENOSF1 ENOX2 ENPEP ENPP7 EP300 ERBB2 ERBB3 ERG ESR1 ESR2 ETNPPL F13A1 F2 F2RL1 F3 F7 FABP1 FAS FASLG FCER2 FGF2 FLT1 FLT4 FN1 FOLH1 FOS FOSL1 FOSL2 FTMT FXYD2 G6PC1 G6PD GABBR1 GABRA1 GAD2 GADD45A GALE GALT GAMT GAP43 GAPDH GARS1 GATA1 GATB GATM GBA2 GCAT GCH1 GCLC GCLM GFAP GGT5 GH1 GHR GJA1 GLB1 GLDC GLIPR2 GLRA1 GLRA2 GLRA3 GLS2 GLUD1 GLUD2 GLUL GLYAT GLYATL1 GM2A GNMT GNPDA1 GNRH1 GOT1 GOT2 GPHN GPI GPT GPT2 GRIA1 GRIA2 GRIK2 GRIN2A GRIN2C GSK3B GSR GSTA1 GSTA2 GSTA5 GSTM1 GSTM2 GSTM4 GSTP1 GSTZ1 GUSB GYPA GYS1 HAGH HAO1 HAS2 HBB HDAC8 HDC HEY1 HIF1A HIRA HK1 HK2 HMGCR HMOX1 HNF1A HNF4A HP HPGDS HRAS HS3ST3A1 HSD17B1 HSD17B8 HSD3B1 HSD3B2 HSF1 HSPA5 HSPB1 HTR1A HTR2A HTR2C HTR3A HTT ICAM1 IDI1 IDO1 IFNB1 IFNG IGF1 IGF1R IGF2 IGFBP3 IKBKB IKBKG IL10 IL13 IL1A IL1B IL2 IL4 IL5 IL6 IMPA1 INPPL1 INS INSR IRF1 IRF3 ITGB2 IVL JUN JUNB KCNMA1 KDR KLF7 KLK3 KYAT1 KYNU LARS1 LBP LCAT LCMT2 LCT LDHA LDHB LDLR LITAF LPL LRP1 LTA4H LTF LYZ MAN1B1 MAOA MAOB MAP1B MAP2 MAPK1 MAPK10 MAPK14 MAPK3 MAPK7 MAPK8 MAPK8IP2 MARS1 MAT1A MAT2A MCAT MCL1 MDM2 ME1 ME2 ME3 MET METAP2 MGAM MGMT MGST1 MKI67 MMP1 MMP10 MMP12 MMP2 MMP3 MMP8 MMP9 MMUT MOGAT2 MPG MPO MPST MS4A2 MT-ND6 MT2A MTR MTTP MUC1 MYC NAGS NCF1 NCOA1 NCOA2 NDUFS1 NDUFS3 NDUFS8 NDUFV1 NFATC1 NFATC3 NFE2L2 NFKB1 NFKBIA NFS1 NKX3-1 NOS1 NOS2 NOS3 NOX5 NPEPPS NPL NQO1 NQO2 NR1H4 NR1I2 NR1I3 NR3C1 NR3C2 NTRK2 NUF2 OAT OAZ3 ODC1 OLR1 OPLAH OPRD1 OPRM1 OTC P3H3 P4HB PAFAH1B3 PAM PARP1 PC PCCA PCNA PCOLCE PCYT1A PDE10A PDE3A PDHB PDHX PDX1 PDXK PDXP PECAM1 PFAS PFKFB1 PFKFB4 PGD PGLS PGP PGR PHOSPHO1 PIK3CG PIM1 PIPOX PKIA PKLR PKM PLA2G1B PLA2G2A PLA2G2E PLAT PLAU PLB1 PLG PLPBP PMM1 PNMT PNP POMC PON1 POR PPARA PPARD PPARG PPARGC1A PPARGC1B PPIA PPIG PPIH PPOX PPP3CA PRDX2 PRKACA PRKCA PRKCB PRKCD PRKCE PRKCG PRKCZ PRODH PRSS1 PRSS3 PSMA1 PSMD3 PSME3 PTEN PTER PTGER3 PTGES PTGIS PTGS1 PTGS2 PTPN1 PTPN6 PYCR1 PYCR2 PYCR3 PYGL PYGM PYY QTRT1 RAC1 RAD51 RAF1 RASA1 RASGRF2 RASSF1 RB1 RBKS RBM45 RBP2 RDH11 RDH13 RDH5 RDH8 RELA REN RHO RHOA RIOX1 RNASE1 RRM1 RTCA RUNX1T1 RUNX2 RXRA RXRB RXRG SCD SCLY SCN10A SCN5A SDHA SDSL SELE SELP SERPINA1 SERPINE1 SERTAD3 SHMT1 SHMT2 SI SIRT5 SLC22A5 SLC25A10 SLC25A12 SLC25A13 SLC25A15 SLC2A1 SLC2A2 SLC2A4 SLC36A1 SLC5A5 SLC6A2 SLC6A3 SLPI SNCA SOAT1 SOAT2 SOD1 SOD2 SP1 SPI1 SPP1 SPR SRC SREBF1 SREBF2 STAT1 STAT3 SULT1E1 SULT2B1 TAC1 TACR1 TAT TBXA2R TDRD7 TEP1 TERF1 TFF1 TGFA TGFB1 TGFB1I1 TGM7 THBD TIAM2 TLR2 TLR4 TNF TNFSF13B TOP1 TOP2A TP53 TPI1 TPO TRAPPC4 TREH TRIM26 TRPC3 TRPM2 TRPV1 TRPV3 TRPV4 TXNRD1 TYR TYRP1 UCP1 UCP2 UCP3 UGT1A1 UGT1A6 UPP1 UQCRC1 UROD VCAM1 VEGFA WARS1 WARS2 XDH XIAP
Column: mmc1.xlsx-719_Targets_of_GP-Unnamed_1

Genes (1114): AAR2 ABCB1 ABCC9 ACAN ACE ACER3 ACP5 ACTA2 ACTG1 ACTN4 ACVR1 ACVRL1 ADA ADAM10 ADAM12 ADAM15 ADAM17 ADAMTS1 ADAMTS14 ADAMTS3 ADAMTS4 ADAMTS5 ADAMTS7 ADAMTS9 ADAMTSL1 ADCYAP1 ADIPOQ ADM2 AEBP1 AGAP1 AGER AGRN AGTR1 AGTR2 AHR AHSG AIP AKNA AKT1 ALB ALDH1A2 ALOX15 ALOX5 ALOX5AP ALPL ALPP ALX3 ANKH ANKRD55 ANP32A ANXA1 ANXA5 APOA1 APOB APOH AQP1 AQP9 AR ARID1B ARSA ARSB ARSK ASAH1 ASPN ATF2 ATG2B ATIC ATP13A2 ATP2B1 ATP6V0A2 ATP7A ATP7B ATPSCKMT AXL B2M B3GALT6 B3GAT3 B4GALT7 BAG3 BAG6 BANF1 BAX BAZ1B BCAP29 BCL11A BCL2 BCL2L1 BDKRB2 BDNF BGLAP BGN BIRC5 BLOC1S1 BMP1 BMP2 BMP3 BMP4 BMP5 BMP6 BMP7 BMPR1A BNIP3 BPNT2 BRCA2 BSG BTNL2 C1S C3 C5 C5AR1 CA2 CALCA CALCR CALM1 CAMP CANT1 CAPN2 CASP1 CASP3 CASP8 CASR CAT CAV1 CBS CCL11 CCL13 CCL18 CCL2 CCL20 CCL21 CCL22 CCL3 CCL4 CCL5 CCL7 CCL8 CCN1 CCN2 CCN4 CCN6 CCND1 CCND2 CCR1 CCR2 CCR3 CCR4 CCR5 CCR6 CCR7 CD14 CD151 CD163 CD244 CD247 CD36 CD4 CD40 CD40LG CD44 CD47 CD58 CD68 CD69 CD79A CD86 CD8A CDC5L CDH2 CDK4 CDKN1A CDKN2A CEACAM16 CEACAM4 CEBPB CEMIP CENPP CFL2 CFLAR CHADL CHAT CHI3L1 CHPF CHPF2 CHRD CHRDL2 CHRNG CHST11 CHST14 CHST3 CHUK CIITA CILP CILP2 CIRBP CKM CLCN7 CLEC3B CLU CMKLR1 CNBD2 CNR1 CNTF COG4 COG5 COL10A1 COL11A1 COL11A2 COL1A1 COL1A2 COL27A1 COL2A1 COL3A1 COL4A3 COL4A4 COL4A5 COL5A1 COL5A2 COL6A1 COL6A3 COL9A1 COL9A2 COL9A3 COLGALT2 COMP COMT CORIN COX5A CP CPNE1 CPT2 CREB1 CREB3L1 CRH CRLF1 CRP CRTAC1 CRTAP CRTC1 CRYAA CRYAB CS CSF1 CSF1R CSF2 CSF3 CSGALNACT1 CSGALNACT2 CSK CSMD1 CSPG4 CST3 CSTA CTLA4 CTNNB1 CTSB CTSC CTSD CTSG CTSK CTSL CUL7 CX3CL1 CX3CR1 CXADR CXCL1 CXCL10 CXCL11 CXCL12 CXCL13 CXCL5 CXCL8 CXCL9 CXCR1 CXCR2 CXCR3 CXCR4 CXCR5 CYBA CYP19A1 CYP27B1 CYP2C9 CYP3A4 DAG1 DCDC1 DCN DCP1A DCSTAMP DDHD1 DDI1 DDR2 DDRGK1 DEAF1 DEFB103B DEFB4A DIO2 DIO3 DKK1 DKK3 DLX5 DMP1 DNAH11 DNAI2 DNASE1L3 DNMT1 DNMT3A DNMT3B DOT1L DPEP1 DPH1 DPP4 DSC3 DSE DSG1 DSP DSPP DUS4L DYM DYNC1I1 E2F1 EDC3 EDEM2 EDN1 EDNRA EFEMP1 EFEMP2 EGF EGFR EIF2AK3 EIF4G2 EIF6 ELANE ELN ELOF1 EMD EN1 ENG ENO1 ENO2 ENPP1 ENPP2 ENTPD1 EP300 EPAS1 EPHB4 EPO ERAP2 ERBB2 ERCC4 ERCC6 ERG ERGIC3 ERLIN1 ERLIN2 ESR1 ESR2 ETS1 EXOSC4 EXT1 EXT2 EXTL2 EZH2 F10 F2 F2RL1 F3 F5 F8 F9 FAAH FABP4 FAH FAM20B FAM20C FAS FASLG FBLN1 FBLN2 FBLN5 FBN1 FBN2 FBXW7 FCGR3A FGA FGF1 FGF18 FGF2 FGF21 FGF23 FGFR1 FGFR2 FGFR3 FKBP10 FKBP14 FKBP5 FLG FLNA FLT4 FMOD FMR1 FN1 FNDC5 FOLR2 FOS FOXO1 FOXO3 FOXP3 FOXP4 FRZB FSTL1 FTO FUS GALC GALNS GANAB GAPDH GATA3 GBA1 GBA2 GBX2 GC GDF5 GDI1 GFPT1 GGT7 GH1 GHR GHRHR GHRL GJA1 GJB2 GLA GLB1 GLI1 GLIS3 GLT8D1 GNA11 GNAS GNL3 GNPTAB GNS GOLGB1 GOLPH3 GORAB GP1BB GPC3 GPI GPR101 GPR22 GPR33 GPT GREM1 GRIN2B GRN GSK3B GSR GSTM1 GSTP1 GUSB H2AC18 HAPLN1 HAS1 HAS2 HAVCR2 HBB HBEGF HBP1 HDAC2 HDAC4 HDAC7 HDAC8 HDAC9 HERC2 HEXA HFE HGD HGF HHIP HIF1A HLA-A HLA-B HLA-C HLA-DPB1 HLA-DQA1 HLA-DQA2 HLA-DQB1 HLA-DRB1 HLA-G HMGB1 HMGCR HMOX1 HNF4A HP HPD HPGD HRH1 HRH2 HRH4 HSPA4 HSPA5 HSPD1 HSPG2 HTRA1 HTT HYAL1 HYAL2 IBSP ICAM1 ICAM3 ICOSLG IDS IDUA IFIH1 IFNB1 IFNG IFRD1 IGF1 IGF1R IGF2 IGFBP1 IGFBP3 IGFBP5 IHH IL10 IL10RA IL11 IL12B IL13 IL15 IL15RA IL16 IL17A IL17F IL17RA IL18 IL18R1 IL1A IL1B IL1R1 IL1R2 IL1RAP IL1RAPL2 IL1RN IL2 IL21 IL22 IL22RA1 IL23A IL23R IL24 IL2RA IL2RB IL3 IL32 IL33 IL33R IL34 IL36A IL36R IL37 IL4 IL4R IL5 IL6 IL6R IL6ST IL7 IL7R IL9 INHBA INS IRAK3 IRF5 IRF6 ITGA1 ITGA4 ITGA5 ITGA6 ITGAM ITGAV ITGB1 ITGB2 ITGB3 ITIH1 ITLN1 JAG1 JAK1 JAM3 JCHAIN JRKL JUN JUNB KCNJ11 KCNJ18 KCNJ5 KCNMA1 KCTD13 KDM6A KDM6B KDR KERA KIF12 KIF22 KIF5A KL KLF5 KNG1 KRT6B KRT86 L3MBTL2 LACC1 LAMA3 LAMA5 LAMB2 LAMB3 LBR LCN2 LEP LEPR LGALS1 LGALS3 LIF LIFR LMNA LMX1B LOX LOXL2 LOXL3 LPAR1 LPL LRCH1 LRP5 LRP6 LRRK2 LTA LTBP1 LTBP2 LTBP3 LTBP4 LUM LY96 MAF MAN2B1 MAOA MAP1LC3A MAP2K1 MAP2K2 MAP2K6 MAP3K7 MAPK1 MAPK14 MAPK8 MATN1 MATN3 MBTPS2 MC1R MCAM MCF2L MCOLN1 MECP2 MEFV MEN1 MEPE MESD MET MFAP5 MFGE8 MFN2 MGP MIA2 MIA3 MICA MIF MKX MMP1 MMP10 MMP12 MMP13 MMP14 MMP16 MMP17 MMP19 MMP2 MMP24 MMP24OS MMP28 MMP3 MMP7 MMP8 MMP9 MPO MRAP MRC1 MRC2 MSH6 MSTN MTHFR MTMR2 MTOR MTRFR MYC MYH11 MYH7 MYLK NACA2 NAGLU NAMPT NARS1 NCAM1 NCOA3 NCOA6 NCOR2 NF1 NFAT5 NFE2L2 NFKB1 NFKBIA NFKBIL1 NGF NIN NKX3-2 NLRP1 NLRP12 NLRP3 NME8 NOD1 NOD2 NOG NOS1 NOS2 NOS3 NOTCH1 NOTCH2 NOX4 NPC1 NPR2 NPY NR1D1 NR1I3 NR2E3 NR4A2 NT5E NTRK1 NUB1 NUCB2 OCRL OFD1 OLAH OLIG3 OLR1 OPA3 OPRD1 OPRM1 OPTC ORAI1 OSM OTULIN P3H1 P4HA1 P4HB P4HTM PACSIN3 PADI4 PAK1 PAPSS1 PAPSS2 PARD3B PARP1 PAX7 PBRM1 PCSK6 PCSK9 PDCD5 PDE4A PDIA3 PDPN PECAM1 PEPD PF4 PFKM PGF PHETA1 PHEX PIEZO1 PIGB PIK3C2A PIK3CA PIK3CG PIK3R1 PITX1 PLA2G2A PLA2G4A PLAT PLAU PLAUR PLEC PLOD1 PLOD2 PLOD3 PLS3 PNOC POFUT1 POLG POMC POMGNT2 POMT2 PON1 POSTN PPARA PPARG PPIB PPP1CB PPP1R27 PPP3CA PRELP PREP PRG4 PRKAR1A PRKAR2B PRKCA PRKN PRL PROCR PRODH PRTN3 PSAP PSTPIP1 PTCH1 PTEN PTGER2 PTGER4 PTGES PTGS1 PTGS2 PTH PTH1R PTHLH PTN PTPN11 PTPN2 PTPN22 PTPRC PTPRD PYCARD RAB33B RAC1 RAG1 RARRES2 RASAL3 RB1 RBM12 RBM39 RELA RELN RET RETN RFT1 RHOB RIGI RIPK4 RNASE3 ROGDI ROR2 RPL29 RPS10 RRM2B RSPO2 RUNX2 RWDD2B RXRB S100A12 S100A8 S100A9 S100B SAA1 SAA4 SAR1A SCARB2 SCN9A SDC1 SDC4 SDHA SEC23A SEC23B SELE SELL SELP SEMA3A SERPINA1 SERPINA3 SERPINB5 SERPINC1 SERPINE1 SERPINF1 SERPINF2 SERPINH1 SETD2 SF3B2 SFRP4 SFTPD SGSH SHBG SHH SHOX SHROOM1 SIK3 SIRT1 SIRT6 SLC11A1 SLC17A5 SLC22A4 SLC26A2 SLC26A3 SLC26A4 SLC2A1 SLC2A10 SLC34A1 SLC34A3 SLC35D1 SLC39A13 SLC39A14 SLC39A4 SLC39A8 SLC40A1 SLCO2A1 SLPI SMAD2 SMAD3 SMAD4 SMAD6 SMAD9 SMG6 SMN1 SMPD1 SMURF2 SMYD1 SOCS1 SOCS3 SOD1 SOD2 SOD3 SOST SOX4 SOX5 SOX6 SOX9 SP1 SP7 SPARC SPG11 SPG7 SPP1 SPRED2 SPTBN1 SQSTM1 SREBF2 SST STAB1 STAT1 STAT3 STAT4 STAT6 STC1 STEAP4 STIM1 SUMF1 SUPT3H SYK SYNE2 SYVN1 TAB2 TAC1 TACR1 TARDBP TBX4 TCF7L1 TCOF1 TCTN3 TECTB TENT5A TERT TFAP2A TFEB TFRC TGDS TGFA TGFB1 TGFB2 TGFB3 TGFBR1 TGFBR2 TGFBR3 TGIF1 TGM2 TH THBD THBS1 THBS3 THBS4 THPO THRA TIMP1 TIMP2 TIMP3 TLR1 TLR10 TLR2 TLR3 TLR4 TLR7 TLR9 TMED2 TMEM167A TMPO TMSB4X TNC TNF TNFAIP3 TNFAIP6 TNFRSF10A TNFRSF11A TNFRSF11B TNFRSF1A TNFRSF1B TNFSF11 TNFSF13 TNFSF13B TNXB TOR1AIP2 TP53 TPI1 TRAF1 TRAF3 TRAF3IP2 TRAF6 TRAPPC1 TRAPPC10 TRAPPC11 TRAPPC12 TRAPPC13 TRAPPC2 TRAPPC2B TRAPPC2L TRAPPC3 TRAPPC3L TRAPPC4 TRAPPC5 TRAPPC6A TRAPPC6B TRAPPC8 TRAPPC9 TREX1 TRIB3 TRIM2 TRIM32 TRIP11 TRIP4 TRPA1 TRPS1 TRPV1 TRPV4 TRPV6 TSKU TSLP TSPO TTN TTR TUBB3 TUG1 TWIST1 TYK2 TYR UBA1 UBA5 UCMA UCN UFC1 UFM1 UFSP2 UGDH UQCC1 USP33 USP50 USP8 VCAM1 VCAN VCP VDR VEGFA VEGFC VIM VIP VWF WNT1 WNT16 WNT5A WNT7A WWP2 XCL1 XCL2 XDH XIAP XK XRCC4 XYLT1 XYLT2 YWHAE YY1 ZCCHC8 ZEB2 ZMPSTE24 ZNF440 ZNF687 ZNF705A ZSWIM6
Column: mmc1.xlsx-Disease_Targets_in_GeneCards-Unnamed_1

Genes (6): ACAN ASPN COL2A1 FRZB GDF5 MATN3
Column: mmc1.xlsx-Disease_Targets_in_OMIM-Unnamed_6

Genes (113): ABCB6 ACLY ACR ADIPOR1 AGT AMH ANGPT2 ANKRD6 AOC3 AP3B1 APLN ASPSCR1 BAK1 BCAR1 BCL9 BPI BTNL8 BUD31 C4BPA CARD14 CCDC33 CCL4L1 CCL4L2 CDAN1 CDK2 CDX2 CFP CHRM3 CLEC11A CNR2 CORO7 COX8A CPOX CRADD CSE1L CTNND1 CTRL CYBB EEF1A1 EIF3K ELAVL2 ENHO FOXK1 FST FUT4 GDF6 GMDS GORASP1 GRK5 GSDMD GSTT1 GTF3A HSPA14 KALRN KDM5D KHDRBS1 KIAA1217 LBP LCTL LRP2 MAGI1 MED12 MOK MT-CO2 MYD88 MZB1 NHS NR1I2 NT5DC2 PCDHGA12 PCYT1A PDCD1 PDE3B PDZK1 PENK PI3 PIK3CB PIK3CD PLIN1 PLK2 POU5F1 POU5F1B PRDX2 PRNP PTPN5 R3HDM2 REN SAMSN1 SBNO1 SEMA6A SERPINB2 SFRP1 SIK1 SLBP SLC14A1 SLC22A3 SLC52A1 SLC6A5 SLC8A1 SMUG1 SPCS1 SPINK1 SULF1 SYT1 TBX1 TCF21 TCP1 THRSP TNFRSF17 UBE3B USF1 WNK1 ZNF410
Column: mmc1.xlsx-Disease_Targets_in_DisGeNet-Unnamed_3

Genes (1228): AAR2 ABCB1 ABCB6 ABCC9 ACAN ACE ACER3 ACLY ACP5 ACR ACTA2 ACTG1 ACTN4 ACVR1 ACVRL1 ADA ADAM10 ADAM12 ADAM15 ADAM17 ADAMTS1 ADAMTS14 ADAMTS3 ADAMTS4 ADAMTS5 ADAMTS7 ADAMTS9 ADAMTSL1 ADCYAP1 ADIPOQ ADIPOR1 ADM2 AEBP1 AGAP1 AGER AGRN AGT AGTR1 AGTR2 AHR AHSG AIP AKNA AKT1 ALB ALDH1A2 ALOX15 ALOX5 ALOX5AP ALPL ALPP ALX3 AMH ANGPT2 ANKH ANKRD55 ANKRD6 ANP32A ANXA1 ANXA5 AOC3 AP3B1 APLN APOA1 APOB APOH AQP1 AQP9 AR ARID1B ARSA ARSB ARSK ASAH1 ASPN ASPSCR1 ATF2 ATG2B ATIC ATP13A2 ATP2B1 ATP6V0A2 ATP7A ATP7B ATPSCKMT AXL B2M B3GALT6 B3GAT3 B4GALT7 BAG3 BAG6 BAK1 BANF1 BAX BAZ1B BCAP29 BCAR1 BCL11A BCL2 BCL2L1 BCL9 BDKRB2 BDNF BGLAP BGN BIRC5 BLOC1S1 BMP1 BMP2 BMP3 BMP4 BMP5 BMP6 BMP7 BMPR1A BNIP3 BPI BPNT2 BRCA2 BSG BTNL2 BTNL8 BUD31 C1S C3 C4BPA C5 C5AR1 CA2 CALCA CALCR CALM1 CAMP CANT1 CAPN2 CARD14 CASP1 CASP3 CASP8 CASR CAT CAV1 CBS CCDC33 CCL11 CCL13 CCL18 CCL2 CCL20 CCL21 CCL22 CCL3 CCL4 CCL4L1 CCL4L2 CCL5 CCL7 CCL8 CCN1 CCN2 CCN4 CCN6 CCND1 CCND2 CCR1 CCR2 CCR3 CCR4 CCR5 CCR6 CCR7 CD14 CD151 CD163 CD244 CD247 CD36 CD4 CD40 CD40LG CD44 CD47 CD58 CD68 CD69 CD79A CD86 CD8A CDAN1 CDC5L CDH2 CDK2 CDK4 CDKN1A CDKN2A CDX2 CEACAM16 CEACAM4 CEBPB CEMIP CENPP CFL2 CFLAR CFP CHADL CHAT CHI3L1 CHPF CHPF2 CHRD CHRDL2 CHRM3 CHRNG CHST11 CHST14 CHST3 CHUK CIITA CILP CILP2 CIRBP CKM CLCN7 CLEC11A CLEC3B CLU CMKLR1 CNBD2 CNR1 CNR2 CNTF COG4 COG5 COL10A1 COL11A1 COL11A2 COL1A1 COL1A2 COL27A1 COL2A1 COL3A1 COL4A3 COL4A4 COL4A5 COL5A1 COL5A2 COL6A1 COL6A3 COL9A1 COL9A2 COL9A3 COLGALT2 COMP COMT CORIN CORO7 COX5A COX8A CP CPNE1 CPOX CPT2 CRADD CREB1 CREB3L1 CRH CRLF1 CRP CRTAC1 CRTAP CRTC1 CRYAA CRYAB CS CSE1L CSF1 CSF1R CSF2 CSF3 CSGALNACT1 CSGALNACT2 CSK CSMD1 CSPG4 CST3 CSTA CTDSP2 CTLA4 CTNNB1 CTNND1 CTRL CTSB CTSC CTSD CTSG CTSK CTSL CUL7 CX3CL1 CX3CR1 CXADR CXCL1 CXCL10 CXCL11 CXCL12 CXCL13 CXCL5 CXCL8 CXCL9 CXCR1 CXCR2 CXCR3 CXCR4 CXCR5 CYBA CYBB CYP19A1 CYP27B1 CYP2C9 CYP3A4 DAG1 DCDC1 DCN DCP1A DCSTAMP DDHD1 DDI1 DDR2 DDRGK1 DEAF1 DEFB103B DEFB4A DIO2 DIO3 DKK1 DKK3 DLX5 DMP1 DNAH11 DNAI2 DNASE1L3 DNMT1 DNMT3A DNMT3B DOT1L DPEP1 DPH1 DPP4 DSC3 DSE DSG1 DSP DSPP DUS4L DYM DYNC1I1 E2F1 EDC3 EDEM2 EDN1 EDNRA EEF1A1 EFEMP1 EFEMP2 EGF EGFR EIF2AK3 EIF3K EIF4G2 EIF6 ELANE ELAVL2 ELN ELOF1 EMD EN1 ENG ENHO ENO1 ENO2 ENPP1 ENPP2 ENTPD1 EP300 EPAS1 EPHB4 EPO ERAP2 ERBB2 ERCC4 ERCC6 ERG ERGIC3 ERLIN1 ERLIN2 ESR1 ESR2 ETS1 EXOSC4 EXT1 EXT2 EXTL2 EZH2 F10 F2 F2RL1 F3 F5 F8 F9 FAAH FABP4 FAH FAM20B FAM20C FAS FASLG FBLN1 FBLN2 FBLN5 FBN1 FBN2 FBXW7 FCGR3A FGA FGF1 FGF18 FGF2 FGF21 FGF23 FGFR1 FGFR2 FGFR3 FKBP10 FKBP14 FKBP5 FLG FLNA FLT4 FMOD FMR1 FN1 FNDC5 FOLR2 FOS FOXK1 FOXO1 FOXO3 FOXP3 FOXP4 FRZB FST FSTL1 FTO FUS FUT4 GALC GALNS GANAB GAPDH GATA3 GBA1 GBA2 GBX2 GC GDF5 GDF6 GDI1 GFPT1 GGT7 GH1 GHR GHRHR GHRL GJA1 GJB2 GLA GLB1 GLI1 GLIS3 GLT8D1 GMDS GNA11 GNAS GNL3 GNPTAB GNS GOLGB1 GOLPH3 GORAB GORASP1 GP1BB GPC3 GPI GPR101 GPR22 GPR33 GPT GREM1 GRIN2B GRK5 GRN GSDMD GSK3B GSR GSTM1 GSTP1 GSTT1 GTF3A GUSB H2AC18 HAPLN1 HAS1 HAS2 HAVCR2 HBB HBEGF HBP1 HDAC2 HDAC4 HDAC7 HDAC8 HDAC9 HERC2 HEXA HFE HGD HGF HHIP HIF1A HLA-A HLA-B HLA-C HLA-DPB1 HLA-DQA1 HLA-DQA2 HLA-DQB1 HLA-DRB1 HLA-G HMGB1 HMGCR HMOX1 HNF4A HP HPD HPGD HRH1 HRH2 HRH4 HSPA14 HSPA4 HSPA5 HSPD1 HSPG2 HTRA1 HTT HYAL1 HYAL2 IBSP ICAM1 ICAM3 ICOSLG IDS IDUA IFIH1 IFNB1 IFNG IFRD1 IGF1 IGF1R IGF2 IGFBP1 IGFBP3 IGFBP5 IHH IL10 IL10RA IL11 IL12B IL13 IL15 IL15RA IL16 IL17A IL17F IL17RA IL18 IL18R1 IL1A IL1B IL1R1 IL1R2 IL1RAP IL1RAPL2 IL1RN IL2 IL21 IL22 IL22RA1 IL23A IL23R IL24 IL2RA IL2RB IL3 IL32 IL33 IL33R IL34 IL36A IL36R IL37 IL4 IL4R IL5 IL6 IL6R IL6ST IL7 IL7R IL9 INHBA INS IRAK3 IRF5 IRF6 ITGA1 ITGA4 ITGA5 ITGA6 ITGAM ITGAV ITGB1 ITGB2 ITGB3 ITIH1 ITLN1 JAG1 JAK1 JAM3 JCHAIN JRKL JUN JUNB KALRN KCNJ11 KCNJ18 KCNJ5 KCNMA1 KCTD13 KDM5D KDM6A KDM6B KDR KERA KHDRBS1 KIAA1217 KIF12 KIF22 KIF5A KL KLF5 KNG1 KRT6B KRT86 L3MBTL2 LACC1 LAMA3 LAMA5 LAMB2 LAMB3 LBP LBR LCN2 LCTL LEP LEPR LGALS1 LGALS3 LIF LIFR LMNA LMX1B LOX LOXL2 LOXL3 LPAR1 LPL LRCH1 LRP2 LRP5 LRP6 LRRK2 LTA LTBP1 LTBP2 LTBP3 LTBP4 LUM LY96 MAF MAGI1 MAN2B1 MAOA MAP1LC3A MAP2K1 MAP2K2 MAP2K6 MAP3K7 MAPK1 MAPK14 MAPK8 MATN1 MATN3 MBTPS2 MC1R MCAM MCF2L MCOLN1 MECP2 MED12 MEFV MEN1 MEPE MESD MET MFAP5 MFGE8 MFN2 MGP MIA2 MIA3 MICA MIF MKX MMP1 MMP10 MMP12 MMP13 MMP14 MMP16 MMP17 MMP19 MMP2 MMP24 MMP24OS MMP28 MMP3 MMP7 MMP8 MMP9 MOK MPO MRAP MRC1 MRC2 MSH6 MSTN MT-CO2 MTHFR MTMR2 MTOR MTRFR MYC MYD88 MYH11 MYH7 MYLK MZB1 NACA2 NAGLU NAMPT NARS1 NCAM1 NCOA3 NCOA6 NCOR2 NF1 NFAT5 NFE2L2 NFKB1 NFKBIA NFKBIL1 NGF NHS NIN NKX3-2 NLRP1 NLRP12 NLRP3 NME8 NOD1 NOD2 NOG NOS1 NOS2 NOS3 NOTCH1 NOTCH2 NOX4 NPC1 NPR2 NPY NR1D1 NR1I2 NR1I3 NR2E3 NR4A2 NT5DC2 NT5E NTRK1 NUB1 NUCB2 OCRL OFD1 OLAH OLIG3 OLR1 OPA3 OPRD1 OPRM1 OPTC ORAI1 OSM OTULIN P3H1 P4HA1 P4HB P4HTM PACSIN3 PADI4 PAK1 PAPSS1 PAPSS2 PARD3B PARP1 PAX7 PBRM1 PCDHGA12 PCSK6 PCSK9 PCYT1A PDCD1 PDCD5 PDE3B PDE4A PDIA3 PDPN PDZK1 PECAM1 PENK PEPD PF4 PFKM PGF PHETA1 PHEX PI3 PIEZO1 PIGB PIK3C2A PIK3CA PIK3CB PIK3CD PIK3CG PIK3R1 PITX1 PLA2G2A PLA2G4A PLAT PLAU PLAUR PLEC PLIN1 PLK2 PLOD1 PLOD2 PLOD3 PLS3 PNOC POFUT1 POLG POMC POMGNT2 POMT2 PON1 POSTN POU5F1 POU5F1B PPARA PPARG PPIB PPP1CB PPP1R27 PPP3CA PRDX2 PRELP PREP PRG4 PRKAR1A PRKAR2B PRKCA PRKN PRL PRNP PROCR PRODH PRTN3 PSAP PSTPIP1 PTCH1 PTEN PTGER2 PTGER4 PTGES PTGS1 PTGS2 PTH PTH1R PTHLH PTN PTPN11 PTPN2 PTPN22 PTPN5 PTPRC PTPRD PYCARD R3HDM2 RAB33B RAC1 RAG1 RARRES2 RASAL3 RB1 RBM12 RBM39 RELA RELN REN RET RETN RFT1 RHOB RIGI RIPK4 RNASE3 ROGDI ROR2 RPL29 RPS10 RRM2B RSPO2 RUNX2 RWDD2B RXRB S100A12 S100A8 S100A9 S100B SAA1 SAA4 SAMSN1 SAR1A SBNO1 SCARB2 SCN9A SDC1 SDC4 SDHA SEC23A SEC23B SELE SELL SELP SEMA3A SEMA6A SERPINA1 SERPINA3 SERPINB2 SERPINB5 SERPINC1 SERPINE1 SERPINF1 SERPINF2 SERPINH1 SETD2 SF3B2 SFRP1 SFRP4 SFTPD SGSH SHBG SHH SHOX SHROOM1 SIK1 SIK3 SIRT1 SIRT6 SLBP SLC11A1 SLC14A1 SLC17A5 SLC22A3 SLC22A4 SLC26A2 SLC26A3 SLC26A4 SLC2A1 SLC2A10 SLC34A1 SLC34A3 SLC35D1 SLC39A13 SLC39A14 SLC39A4 SLC39A8 SLC40A1 SLC52A1 SLC6A5 SLC8A1 SLCO2A1 SLPI SMAD2 SMAD3 SMAD4 SMAD6 SMAD9 SMG6 SMN1 SMPD1 SMUG1 SMURF2 SMYD1 SOCS1 SOCS3 SOD1 SOD2 SOD3 SOST SOX4 SOX5 SOX6 SOX9 SP1 SP7 SPARC SPCS1 SPG11 SPG7 SPINK1 SPP1 SPRED2 SPTBN1 SQSTM1 SREBF2 SST STAB1 STAT1 STAT3 STAT4 STAT6 STC1 STEAP4 STIM1 SULF1 SUMF1 SUPT3H SYK SYNE2 SYT1 SYVN1 TAB2 TAC1 TACR1 TARDBP TBX1 TBX4 TCF21 TCF7L1 TCOF1 TCP1 TCTN3 TECTB TENT5A TERT TFAP2A TFEB TFRC TGDS TGFA TGFB1 TGFB2 TGFB3 TGFBR1 TGFBR2 TGFBR3 TGIF1 TGM2 TH THBD THBS1 THBS3 THBS4 THPO THRA THRSP TIMP1 TIMP2 TIMP3 TLR1 TLR10 TLR2 TLR3 TLR4 TLR7 TLR9 TMED2 TMEM167A TMPO TMSB4X TNC TNF TNFAIP3 TNFAIP6 TNFRSF10A TNFRSF11A TNFRSF11B TNFRSF17 TNFRSF1A TNFRSF1B TNFSF11 TNFSF13 TNFSF13B TNXB TOR1AIP2 TP53 TPI1 TRAF1 TRAF3 TRAF3IP2 TRAF6 TRAPPC1 TRAPPC10 TRAPPC11 TRAPPC12 TRAPPC13 TRAPPC2 TRAPPC2B TRAPPC2L TRAPPC3 TRAPPC3L TRAPPC4 TRAPPC5 TRAPPC6A TRAPPC6B TRAPPC8 TRAPPC9 TREX1 TRIB3 TRIM2 TRIM32 TRIP11 TRIP4 TRPA1 TRPS1 TRPV1 TRPV4 TRPV6 TSKU TSLP TSPO TTN TTR TUBB3 TUG1 TWIST1 TYK2 TYR UBA1 UBA5 UBE3B UCMA UCN UFC1 UFM1 UFSP2 UGDH UQCC1 USF1 USP33 USP50 USP8 VCAM1 VCAN VCP VDR VEGFA VEGFC VIM VIP VWF WNK1 WNT1 WNT16 WNT5A WNT7A WWP2 XCL1 XCL2 XDH XIAP XK XRCC4 XYLT1 XYLT2 YWHAE YY1 ZCCHC8 ZEB2 ZMPSTE24 ZNF410 ZNF440 ZNF687 ZNF705A ZSWIM6
Column: mmc1.xlsx-1385_Disease_Targets-1385_KOA-related_Disease_Targets

Genes (51): ADA AHR AOC3 ATF2 BAK1 BCL2L1 BIRC5 C5 C5AR1 CAV1 CBS CD14 CD86 CDK2 CDK4 CHRM3 CREB1 DEFB4A DPP4 E2F1 EGFR ERBB2 GH1 GSK3B GSTP1 HDAC8 HMGCR HTT ITGB2 JUNB KCNMA1 KDR MAOA NOS1 NOS3 NR1I3 PCYT1A PECAM1 PPARA PPP3CA PRDX2 PRKCA PRODH RAC1 RXRB SLC2A1 SP1 THBD TNFSF13B TPI1 XIAP
Column: mmc1.xlsx-181_Intersecting_Targets-181_Intersecting_Targets

Genes (357): AASDHPPT AASS ABAT ACAA1 ACAA2 ACER1 ACER2 ACOT1 ACOT2 ACOT4 ACOT6 ACOT7 ACOT8 ACOX1 ACOX2 ACOX3 ACSL1 ACSL3 ACSL4 ACSL5 ACSL6 ADA ADH1A ADH1B ADH1C ADH4 ADH5 ADH6 ADH7 ADHFE1 ADK ADPGK AGL AGXT AICDA AKR1A1 AKR1B1 AKR1C1 AKR1C2 AKR1C3 AKR1C4 ALAS1 ALAS2 ALDH1A3 ALDH1B1 ALDH2 ALDH3A1 ALDH3A2 ALDH6A1 ALDH7A1 ALDH9A1 ALOX12 ALOX15 ALOX15B ALOX5 AMACR AMT ANPEP ANXA3 AOX1 APOBEC4 ASAH1 ASAH2 BAAT BCAT1 BCAT2 BTD CANT1 CBR1 CBR3 CBS CDA CEL CHMP4A CKB CKM CKMT1A CKMT1B CKMT2 CMPK1 COMT CYP11A1 CYP19A1 CYP1A1 CYP1A2 CYP1B1 CYP27A1 CYP2A13 CYP2A6 CYP2A7 CYP2B6 CYP2C18 CYP2C8 CYP2C9 CYP2D6 CYP2E1 CYP2F1 CYP2J2 CYP2S1 CYP3A4 CYP3A43 CYP3A5 CYP3A7 CYP4A11 CYP4A22 CYP4B1 CYP4F11 CYP4F12 CYP4F2 CYP4F22 CYP4F3 CYP4F8 CYP4X1 CYP4Z1 CYP7A1 DAO DCK DDC DHCR7 DHPS DHRS4 DPEP1 DPEP2 DPEP3 DPYD DUSP11 EBP ECHS1 EHHADH ENPP1 ENPP2 ENPP3 ENTPD1 ENTPD3 ENTPD8 EPRS1 FADS1 FADS2 FADS3 FASN FBP1 FBP2 FH FMO3 GAA GALC GALK1 GALK2 GAMT GANAB GANC GATM GCAT GFPT1 GFPT2 GK GK2 GK3 GK5 GLA GLB1 GLB1L GLDC GLS GLS2 GLYAT GNMT GNPDA1 GNPDA2 GRHPR GSS H6PD HADH HADHA HADHB HIBADH HK1 HK2 HK3 HPGD HSD17B10 HSD17B12 HSD17B4 HSD17B7 IMPA1 IMPA2 KARS1 KDSR KLK1 KLK2 LAP3 LCAT LCT LDHA LDHAL6A LDHAL6B LDHB LDHC LIPA LPL MDH1 MDH2 ME1 ME2 ME3 MGAM MGLL MIOX MPI MSMO1 NSDHL NT5C NT5C1A NT5C1B NT5C2 NT5C3A NT5E NT5M OLAH P4HA1 P4HA2 P4HA3 P4HB PAPSS1 PAPSS2 PARS2 PEPE PFKFB1 PFKFB2 PFKFB3 PFKFB4 PGD PGLS PIPOX PLA2G10 PLA2G12A PLA2G12B PLA2G1B PLA2G2A PLA2G2D PLA2G2E PLA2G2F PLA2G3 PLA2G4A PLA2G4C PLA2G4D PLA2G4E PLA2G4F PLA2G5 PLA2G6 PLD1 PLD2 PLPP1 PLPP2 PLPP3 POLR1A POLR1B POLR1C POLR1D POLR1E POLR1H POLR2A POLR2B POLR2C POLR2D POLR2E POLR2F POLR2G POLR2H POLR2I POLR2J POLR2K POLR2L POLR3A POLR3B POLR3C POLR3D POLR3E POLR3F POLR3G POLR3GL POLR3H POLR3K POLRMT PSAT1 PSPH PTGES PTGES2 PTGES3 PTGS1 PTGS2 PYCR1 PYCR2 PYCR3 RIPOR1 RNGTT RPUSD4 SARDH SARS2 SAT1 SAT2 SDS SHMT1 SHMT2 SLC27A2 SOAT1 SOAT2 SPHK1 SPHK2 SPTLC1 SPTLC2 ST3GAL1 ST3GAL2 ST3GAL4 ST6GALNAC2 ST6GALNAC4 STS SULT1A1 SULT1A2 SULT1A3 SULT1A4 SULT1E1 SUOX TALDO1 TGDS TH TKFC TREH TRIT1 TYMP TYR UCK1 UCK2 UGT1A1 UGT1A10 UGT1A3 UGT1A4 UGT1A5 UGT1A6 UGT1A7 UGT1A8 UGT1A9 UGT2A1 UGT2A3 UGT2B10 UGT2B11 UGT2B15 UGT2B17 UGT2B28 UGT2B4 UGT2B7 UGT3A2 UPB1 UPP1 UPP2 VARS1 VARS2
Column: mmc1.xlsx-Compound-Reaction-Enzyme-Gene_d-Gene_symbol

Paper: PMC11752118
